Paper: PMC6263091
Source: Rummagene, which extracts columns of genes from supplementary tables. Genes are given as human symbols even where the study used another organism, and not in the table's order.

Column: mmc2.xlsx-Table_S1-Table_S1_PhosphositePlus_PSP_mining_for_Phosphoproteins_observed_in_cancers_Related_to_Figure_1
Caption: in the pan-cancer phosphoproteome above the pan-human phosphoproteome set as reference (see Figure S1, **Table S1**)  Table S1: PhosphositePlus(PSP) Mining for Phosphoproteins Observed in Cancers, Related to Figure 1The PhosphoSitePlus(PSP) was mined for proteins expressed in all cancers. The search yielded 535 phosphosites in 324 proteins
Genes (325): FOXA2, ANTXR1, YBX1, CREB1, SDCBP, EGFR, ITGB4, UGP2, CLTC, ACTN4, CHEK1, TMIGD2, PLCG1, DNM1L, SRCIN1, CDKN1B, GPT, SH2D3C, YES1, H4C16, NCK1, TLN2, CYB5R3, AR, EIF3C, GSK3A, HSPB1, MYH10, BCAR1, GJA4, PAK1, SMAD4, KRT18, TFRC, MPZL1, KRT8, TNK2, IRS2, PDGFRA, ESR1, NFATC4, DDX3X, PEAK1, DDR1, ATF4, KRT19, HSPD1, STK11, AGO2, VASP, TAB3, NNT, LSR, AQP4, GOT2, EEF1A1, CLDN2, CTNNA1, ZNF322, ITPRID2, BUB1B, SLC25A5, RORA, TOP1, MYBL2, CDKN1A, LYN, DPYSL2, CLDN1, SCD, STAT3, STK4, LTF, ACSM1, PTK2, F11R, BCAR3, AGAP2, PKP2, SP1, RB1, TXNRD1, NF2, AXL, KIF11, CTNND1, ALDOB, NIPSNAP1, CDK4, DBN1, SH2B3, ENO1, ACSM2A, GLUD1, FOSL1, PLEC, TNIK, AFAP1L2, ERP29, GJA1, GSTA1, H4C1, PTK6, PKP4, SHC3, SHC1, CCNE1, FGFR2, INPP5D, TMEM192, CNNM3, CORO1C, LAP3, PTPN6, CRK, WWOX, MAPK1, SIRT6, H2AX, FGR, ECHS1, MTOR, EIF4E, ACSS2, STMN1, YAP1, CCDC88A, PIK3R1, DEFA1, AKT1, KRT75, SMAD2, CCNB1, CAV1, TF, TAGLN3, TMC5, MAP4K5, GPRC5A, JAK2, HNRNPM, ECI2, FYN, GOT1, KRT7, RPS6, PTTG1IP, EPS8, CDK3, EIF4A2, GSTA3, KARS1, EIF4A3, TP53RK, CAT, CLDN18, PTEN, PRKAA1, DEFA3, ECT2, MET, BCL2, ANXA4, JUND, PPP2CA, CDK1, APP, ANKRD26, TP53, UBXN6, USP10, ADAM9, GSTA2, ADH1B, IGF1R, MYL6, SHANK3, FLNA, TLN1, F2R, SHMT1, RXRA, PTK2B, TLR4, PCDH1, ACADSB, MAPK3, ANXA11, PHF20, DCXR, PRKCD, PYGL, EIF4A1, G6PD, PAK4, PLD3, RELA, ESYT1, FBP1, BHMT, NOTCH1, PKP3, ARHGEF2, RALA, MKNK1, EEF1A2, STK3, S100A10, ATM, PDZK1IP1, FCER1G, EIF4EBP1, MARCKS, SMC1A, CASP8, CD46, RPS6KB1, EPS8L1, MUC13, CDK5, HSF1, BIRC5, BAIAP2L1, RPL35A, NCOA3, RBMX, LHPP, PTPN11, TAGLN2, BRCA2, JUN, CAMK2A, SYNM, CALD1, MDM2, POU5F1, PIP5K1C, SRC, PGRMC1, RASSF1, TNS2, PTGR1, SQSTM1, GATM, TCF3, RUNX2, APLP2, ALB, PAK2, MYC, PIN1, H2BC11, PIK3R2, FER, PPP1CB, DSP, TAF13, NPM1, CDC25A, NAPRT, MAPK12, INSR, MYH9, TNS1, CDK2, CHEK2, MORC2, TPM1, PXN, CTTN, RIDA, SYK, COP1, MAPK13, DDR2, PDPK1, VIM, COPS6, SMAD1, OLIG2, CDCA8, CTNNB1, CEBPA, ERBB2, SREBF1, NAXD, ARG1, FSCN1, EPHA2, DHRS1, ANXA2, ANXA6, ITGB1, PLEKHA6, UNK, TWIST1, GRB7, LDHA, STAT1, SCARF2, EZH2, BAD, JUP, GPRC5C, IRS1, SDC2, RIPOR1, LMO7, NKX3-1, ESR2, GSK3B, RET, RPS17, H3C1, RAB8A, ERBB3, TNS3, PELP1, AKT2, FRK, CPS1, MUC1, PLK1, CORO1A, HPD

Column: mmc2.xlsx-Table_S1-Unnamed_2
Genes (245): KIF11, TF, NKX3-1, DBN1, PIK3R2, SLC25A5, JAK2, COP1, PLEKHA6, PIP5K1C, FOSL1, RAB8A, RIDA, MPZL1, DDX3X, ADAM9, PLK1, KRT19, CTNNB1, GJA4, PGRMC1, TAB3, EZH2, PTEN, TAGLN2, TNIK, EIF4A1, NAXD, BCL2, GATM, CDK4, GOT2, MAPK1, CDK1, ANXA2, ANTXR1, LDHA, YES1, GSTA3, JUP, ENO1, RALA, ACSM1, ECI2, LMO7, SCD, CDK5, LYN, PAK2, ERP29, PCDH1, ANXA4, MARCKS, CCDC88A, ACSS2, MST1, FGFR2, ANKRD26, FSCN1, USP10, PXN, NPM1, ACSM2A, BCAR3, KARS1, SDC2, RXRA, SHC3, CDK2, RORA, HSPD1, SP1, ERBB3, TMEM192, TPM1, AXL, RBMX, SCARF2, GJA1, PYGL, PTTG1IP, DDR2, BCAR1, INSR, NFATC4, RUNX2, DCXR, TMC5, SH2B3, AQP4, SIRT6, CDK3, AFAP1L2, BAIAP2L1, FCER1G, FGR, CCNE1, HPD, EEF1A2, ARG1, GPT, MAPK3, OLIG2, TP53RK, KRT75, IRS2, ACTN4, SYNM, GRB7, SMAD2, TAF13, ANXA6, ATM, CASP8, PTK2, RPS17, ERBB2, IRS1, MDM2, EGFR, ITPRID2, ALB, STAT1, S100A10, TAGLN3, MAP4K5, IGF1R, TMIGD2, CAMK2A, TXNRD1, LHPP, PELP1, GSTA2, STAT3, BUB1B, KRT7, TLR4, MORC2, RIPOR1, ACADSB, LTF, CEBPA, EIF4E, APLP2, DHRS1, DDR1, KRT18, APP, H2AX, ITGB1, EEF1A1, CREB1, MUC13, PAK1, SMAD4, PEAK1, CAV1, GPRC5C, PDGFRA, EPS8L1, GOT1, CRK, CNNM3, PIN1, NIPSNAP1, CCNB1, HSPA1A, GLUD1, PDZK1IP1, PPP1CB, GPRC5A, RPL35A, TCF3, G6PD, VASP, NAPRT, SQSTM1, ADH1B, UNK, PAK4, STK3, PRKCD, SMAD1, UGP2, SRCIN1, CTNND1, COPS6, CPS1, EIF4A3, TOP1, INPP5D, ESR1, PIK3R1, SHMT1, BRCA2, PLCG1, FLNA, EIF3C, H2BC11, TWIST1, AGO2, PDK1, NCOA3, EIF4A2, STMN1, PPP2CA, ITGB4, HSF1, FOXA2, MYH9, MUC1, CDC25A, GSK3A, MYH10, YAP1, BAD, CYB5R3, GSTA1, WWOX, BHMT, AR, ZNF322, MYL6, PTGR1, ALDOB, EPS8, UBXN6, NNT, GSK3B, LAP3, CTNNA1, PLD3, PHF20, SHANK3, ANXA11, PTPN6, ECT2, ESYT1, DPYSL2, STK11, CLTC, FRK, ECHS1, NCK1, YBX1

Column: mmc6.xlsx-Table_S5-Unnamed_2
Caption: 2015, but are excluded from normal tissues (Figure 1A; Tables S2, S3, S4, and **S5**)  Table S5: PhosphositePlus(PSP) Mining for Phosphoproteins Observed in Cancers that Are Actin-Binding Adaptors/Scaffolds and Are Involved in Cell Migration, Related to Figure 1The PhosphoSitePlus(PSP) was mined for proteins expressed in all cancers, excluded if expressed in normal tissue, involved in cellular processes, involved in regulating actin, and also involved in migration. The search yielded 34 phosphosites in 16 proteins
Genes (12): PXN, MYH9, TPM1, CRK, GRB7, CAV1, CCDC88A, BCAR1, IRS2, CTNNB1, FSCN1, FLNA

Column: mmc4.xlsx-Table_S3-Table_S3_PhosphositePlus_PSP_mining_revealed_phosphoproteins_observed_in_cancers_that_are_also_involved_in_cellular_processes_Related_to_Figure_1
Caption: [Waclaw et al., 2015], but are excluded from normal tissues (Figure 1A; Tables S2, **S3**)  Table S3: PhosphositePlus(PSP) Mining Revealed Phosphoproteins Observed in Cancers that Are Also Involved in Cellular Processes, Related to Figure 1The PhosphoSitePlus(PSP) was mined for proteins expressed in all cancers, excluded if expressed in normal tissue, and also involved in cellular processes. Such search yielded 149 phosphosites in 92 proteins
Genes (92): CDK2, TNS1, CCDC88A, KRT8, CDCA8, CTNNA1, DDX3X, CLDN2, FSCN1, CCNB1, CLDN18, BCAR1, TNS3, G6PD, EPS8, GJA4, CTNND1, CCNE1, CALD1, STMN1, PKP2, PXN, CNNM3, CLDN1, DSP, PLEC, BAIAP2L1, SH2B3, F11R, ITGB4, CORO1A, MARCKS, TAB3, IRS2, SHC3, CDKN1A, GRB7, MUC1, KRT19, ANTXR1, MYH9, CDK4, TCF3, CDK5, CDKN1B, CORO1C, TLN2, PDZK1IP1, ITGB1, AFAP1L2, KRT18, FLNA, SH2D3C, BCAR3, NF2, DBN1, CAV1, TLN1, LMO7, SHC1, TNS2, VIM, SDC2, CRK, KRT7, CTTN, F2R, TAGLN3, CDK3, KRT75, MPZL1, SDCBP, TPM1, JUP, PCDH1, PKP4, ACTN4, ITPRID2, CDK1, IRS1, MUC13, TWIST1, CTNNB1, COPS6, SRCIN1, NCK1, PKP3, SCARF2, VASP, EPS8L1, TAGLN2, SHANK3

Column: mmc4.xlsx-Table_S3-Unnamed_2
Genes (64): SRCIN1, AFAP1L2, KRT7, PCDH1, CAV1, NCK1, CNNM3, GRB7, ITGB1, KRT75, BAIAP2L1, EPS8, STMN1, FLNA, PDZK1IP1, TAGLN3, COPS6, DDX3X, LMO7, CCDC88A, TAB3, CDK1, ITPRID2, SHANK3, G6PD, BCAR1, CDK3, SDC2, GJA4, TCF3, MARCKS, TWIST1, IRS2, FSCN1, VASP, ITGB4, CCNB1, SH2B3, SHC3, JUP, TPM1, KRT18, PXN, BCAR3, CTNNB1, EPS8L1, MUC1, ACTN4, SCARF2, CDK2, MYH9, MUC13, CTNNA1, TAGLN2, CDK4, CDK5, CTNND1, KRT19, MPZL1, DBN1, CRK, IRS1, ANTXR1, CCNE1

Column: mmc5.xlsx-Table_S4-Table_S4_PhosphositePlus_PSP_mining_for_Phosphoproteins_observed_in_cancers_that_are_also_binders_and_or_remodelers_of_actin_Related_to_Figure_1
Caption: et al., 2015, but are excluded from normal tissues (Figure 1A; Tables S2, S3, **S4**)  Table S4: PhosphositePlus(PSP) Mining for Phosphoproteins Observed in Cancers that Are Also Binders and/or Remodelers of Actin, Related to Figure 1The PhosphoSitePlus(PSP) was mined for proteins expressed in all cancers, excluded if expressed in normal tissue, involved in cellular processes, and involved in regulating actin. The search yielded 63 phosphosites in 42 proteins
Genes (41): SHC1, PDGFRA, SDCBP, SHANK3, NCK1, EGFR, F11R, CTTN, JAK2, NF2, CCDC88A, BAIAP2L1, ANTXR1, DBN1, TPM1, CORO1A, MYH10, MARCKS, RALA, ARHGEF2, CRK, BCL2, CDK5, MTOR, PAK4, MYH9, PIP5K1C, FSCN1, PRKCD, FER, CORO1C, TNIK, PAK2, PTK2B, PAK1, CTNNA1, VASP, FLNA, BCAR1, TLN1, EPS8

Column: mmc5.xlsx-Table_S4-Unnamed_2
Genes (30): MARCKS, SHANK3, PDGFRA, FLNA, RALA, EGFR, JAK2, ANTXR1, PAK2, BCAR1, MYH10, TPM1, CTNNA1, MYH9, EPS8, VASP, PRKCD, PAK1, FSCN1, PAK4, CDK5, ACTN4, DBN1, BAIAP2L1, NCK1, CRK, BCL2, TNIK, CCDC88A, PIP5K1C

Column: mmc3.xlsx-Table_S2-Table_S2_PhosphositePlus_PSP_mining_for_Phosphoproteins_observed_in_cancers_that_are_not_found_in_normal_tissues_Related_to_Figure_1
Caption: and spread [Waclaw et al., 2015], but are excluded from normal tissues (Figure 1A; **Tables S2**)  Table S2: PhosphositePlus(PSP) Mining for Phosphoproteins Observed in Cancers that Are Not Found Abnormal Tissues, Related to Figure 1The PhosphoSitePlus(PSP) was mined for proteins expressed in all cancers and also excluded if expressed in normal tissue. The search yielded 113 phosphosites in 72 proteins
Genes (72): AQP4, CD46, CHEK1, PIP5K1C, ZNF322, AKT1, EZH2, RPS17, AGO2, RALA, CDK4, ANKRD26, GOT2, SCD, CCNB1, CDCA8, PLK1, ENO1, H3C1, COP1, AR, TNK2, UNK, OLIG2, KARS1, CREB1, SMAD4, TAB3, MYC, NOTCH1, CCDC88A, ACSS2, CTNNB1, RAB8A, ESR1, SHC1, KIF11, FOSL1, FOXA2, TP53RK, EGFR, AGAP2, STK11, POU5F1, BUB1B, TMIGD2, PIK3R1, CCNE1, CASP8, TCF3, MDM2, COPS6, PHF20, CDKN1A, PTEN, NFATC4, RIPOR1, CDC25A, EIF3C, ARHGEF2, CDKN1B, STK4, SREBF1, MKNK1, RET, SMAD2, BRCA2, RUNX2, TAF13, NKX3-1, ITGB1, AXL

Column: mmc3.xlsx-Table_S2-Unnamed_2
Genes (55): COP1, FOSL1, PLK1, NFATC4, SMAD4, CCNB1, KIF11, GOT2, RIPOR1, AXL, STK11, RAB8A, RALA, ACSS2, KARS1, PTEN, MST1, ESR1, EIF3C, TP53RK, CREB1, BUB1B, PHF20, AGO2, ANKRD26, PIK3R1, TAF13, MDM2, PIP5K1C, CCNE1, CDK4, CCDC88A, CDC25A, TCF3, NKX3-1, BRCA2, TMIGD2, RPS17, RUNX2, UNK, OLIG2, AR, EZH2, TAB3, AQP4, CTNNB1, FOXA2, ENO1, ITGB1, ZNF322, SMAD2, CASP8, SCD, EGFR, COPS6
